Paper: PMC4021871
Gene lists read by software from the paper's tables and supplementary files (Rummagene). Names were converted to human gene symbols, whatever the organism studied; row order is not kept.

Column: membranes-01-00354.nxml--Name_1
Genes (32): RNF13 MARCHF6 SCAP MARCHF11 RNF182 SYVN1 DIO2 MUL1 VCP RNF185 RNF133 ZNRF4 TANK RNF170 RNF152 MARCHF4 MARCHF2 MARCHF8 CD4 MFN2 MARCHF5 RNF122 RNF139 RNF128 TRIM13 MARCHF3 RNF144B MARCHF9 MARCHF1 CD83 RNF5 ZFPL1
